Paper: PMC7802182
Source: Rummagene, which extracts columns of genes from supplementary tables. Genes are given as human symbols even where the study used another organism, and not in the table's order.

Column: 12883_2020_2023_MOESM2_ESM.docx-0-Gene_name
Caption: Additional file 2. List of the genes included in the NGS panel and detailed cognitive evaluation
Genes (32): ADORA1 APP ATP13A2 ATP1A3 CHMP2B DCTN1 DNAJC6 FBXO7 FUS GBA1 GCH1 GRN HNRNPA2B1 MAPT NPC1 NPC2 PARK7 PINK1 PLA2G6 PODXL PRKN PRKRA PSEN1 PSEN2 RAB39B SMPD1 SNCA SQSTM1 SYNJ1 TARDBP VCP VPS13C
